Paper: PMC13612829 (part 3 of 3)
Source: Rummagene, which extracts columns of genes from supplementary tables. Genes are given as human symbols even where the study used another organism, and not in the table's order.

Column: 41467_2026_76648_MOESM18_ESM.xlsx-Supp_Figure_2e-o-Unnamed_155
Genes (1198): ZNF106, PDLIM2, RPL22, CSNK2A2, UNC119, PPT1, CLDND1, POLE, NDRG1, LRIF1, MRPL38, ARHGEF40, PPP1R15A, FAM222B, RTL10, EXOSC8, FIP1L1, USP8, UBTF, PYCR1, WSB2, PKM, SYVN1, VPS29, PYM1, PSMC3, STRN4, TGM2, CGREF1, PIGQ, UAP1, HDHD2, ORMDL3, ZNF821, NUP37, PGK1, ARL4A, ARL6IP1, BHLHE40, APMAP, PPP6C, TLE5, AHNAK2, SNX8, CLSTN1, EGR3, HAPLN3, DNAJB11, MLX, ATF4, SLC35D2, EMP2, TMEM39B, LTBP3, EXOSC3, CTSD, NBPF20, LETM1, RRP7A, TRIM14, CNPY2, UBE2F, ZNF668, HEATR1, NSMAF, FANCA, CLASRP, EXOSC5, ATXN7L2, MEMO1, TRADD, MRFAP1L2, TRIM62, UBE2G1, CENPU, INTS5, EIF5A, ARHGEF39, TPRG1L, DYNLT3, ZSWIM8, VPS33B, HSD17B10, COMMD7, RPTN, RCC2, SLCO2A1, HSPBP1, TUBGCP2, MIF4GD, ZNF691, CDK4, FBXL12, PRICKLE1, BMI1, FH, CCNG1, XAB2, STX18, PSMA7, TFIP11, ATP5F1B, CCDC14, BCL10, PLCD1, ACADVL, EEIG1, WDR5, BRD3, PIP4P1, MRPS27, ING4, HMOX1, SIPA1, LAD1, PRMT5, VPS51, DUOXA1, GRB7, NXF1, CTSB, AARS1, FIBP, UBQLN4, AQR, ZNF268, POLDIP2, MPP7, FAM178B, MESD, UBE2C, TPPP3, DENND4B, BID, PSMD10, FUS, SULT1A1, TRIB3, CAPN2, SAMD1, SCAF4, AKT1, ART5, HEXA, EPS15, SPPL3, ROGDI, SMAGP, TSR1, EIF2B5, TMEM87A, ABL2, DCTN2, CHMP2A, FGD1, CHMP7, TYSND1, COX4I1, RAB40B, PIDD1, RBSN, SF3A3, UBE3B, TXNRD2, BAG1, FES, ZCCHC10, GPR108, NAPB, FKBP11, TTLL12, CUL4B, WDR45, ZDHHC8, NSUN5, NDUFA5, BAD, DGKA, MEA1, UNC45A, TBK1, ATL2, PREB, SNX17, AMACR, GSTM2, BLTP2, TMEM101, CLMB, USP48, CDK17, TRAP1, ANKRD23, JAK1, RUNX2, C15orf40, ORMDL1, GARS1, GUSB, TCAF1, B3GALNT2, NAGK, LTO1, PUM2, SRSF10, TCEA1, UBE2Q1, RCN1, WDR55, LTBP4, CXorf38, RSL24D1, HK1, JPH4, SELENOI, CNN3, PLAA, PCYT1A, BIRC2, KIFBP, AMMECR1L, TOM1L2, NXT1, STARD10, HDHD3, NEMF, COTL1, TMEM41B, CYB5B, SLC26A6, SRSF9, WDR82, RTF1, CCPG1, VAT1, CFAP410, KHDC4, TRUB2, TRPC4AP, CNBP, STMN1, ACY1, EPN1, ENKD1, ATXN3, PRDM4, MRPS11, TLN1, FKBP5, AHNAK, TPM4, PTPN14, YIPF1, HOMER2, SIGIRR, ZNF142, JDP2, NMT2, E2F4, GLOD4, TESK1, PARG, CMC2, RMDN3, PARP12, NIT1, RBM34, IPO13, CDYL, NECAB3, LRRC14, VCP, LZTR1, RTN4, INPP5E, ALKBH2, SSR4, STK25, MXD3, COL16A1, PPA1, SRSF1, FTH1, CDC42BPB, THOC7, FXR2, OSBPL5, PRKAG1, GPR137, GCLM, PPL, CCNC, NPC2, STAT3, DLEC1, OSBPL11, MYO3A, LPAR2, GADD45GIP1, SLC12A6, DDX17, DSC3, TDP2, SKIL, NKRF, DDA1, AIFM1, TAF13, SCAMP2, PTCH2, GNPTAB, EPRS1, CAPN12, USE1, TMEM170A, MOCS1, RNF19A, PPP2CA, TXNL4A, IFT20, PLSCR3, UBE2G2, BEX4, SAP130, TOP2B, LDHB, THOC1, CCNL2, PDHB, RBM7, TSNARE1, KIF16B, CYTH2, ARPC3, KTN1, ZCCHC9, POLD2, MLF2, CEP131, CTDSP1, GORASP1, MEAK7, VPS33A, SH3BP5, SMU1, TP53BP1, REV1, U2AF2, UTP11, SMIM15, EFTUD2, METTL3, SPTY2D1, EPB41L4B, IP6K2, STAT1, C16orf46, TMC6, PISD, LUZP1, ARHGEF25, SRRM1, HTD2, CYRIA, NHP2, MICAL1, CHCHD7, MMP24OS, TMEM125, CHD4, COPG2, NDRG3, SARM1, PMM2, DDIT3, GRIN2D, MBD4, GPRC5C, CCDC88C, MAP3K11, CWC22, REPS1, RBM14, SPAG7, SRSF4, WDR74, TMEM230, ASB6, TNNI3, EDAR, AKAP8, C8orf76, KMT2B, METTL16, TAX1BP3, MKNK1, BCL6, CDK2AP1, PAQR7, TNIP2, ETFB, GRK2, ACLY, TUBA4A, CDK16, VSIG10L, THOC6, COA1, MFGE8, MADD, AARSD1, YPEL1, TKFC, FERMT2, CHEK1, XPC, DLG4, EFL1, EMC10, DDOST, CD151, LGALS7, EPHB4, ZNF205, GSTM3, NUP133, RHOBTB2, CHID1, SHMT1, GSTM4, OTUB1, GAS7, DEDD2, PPP1R12C, FNBP4, LRPAP1, LSM1, THOC3, UCK1, RRAGC, PLEKHG5, TRMT1, DDX41, SPECC1L, HOXC12, CDK10, TMEM14B, VPS36, ARHGAP4, TMEM132A, CCDC142, RPS12, RPS27L, SHISA5, TMEM150A, TADA3, GOT1, KPNA1, BECN1, SP2, GALNT6, SIN3A, ATP5PO, PIK3IP1, YIPF2, ATG9A, MAP3K13, RAB35, STX10, PDZD11, RPL7A, SIDT2, GTF2A2, TNFAIP3, ANAPC15, JAG1, PDZD7, GMPPA, ANKRD10, PPP1R13L, GPS1, SLC46A1, NEURL4, ESRP2, P4HA2, DNAJC14, ZNF75A, IPO4, BRAT1, ERAP1, PAFAH1B3, ARAF, ACTN1, CSNK1E, PHYKPL, SLC37A1, FAM193B, COA5, PIH1D1, TMEM200B, HSDL1, GATD1, ELMO2, RAP1GAP, CAMK2B, HEXD, SAMHD1, FBF1, LZTS2, PSMA1, YIF1B, SHPK, MAP4K5, NPRL3, BTBD10, RAB3IL1, HYI, SASH1, TSSC4, PTPA, RCBTB2, PPP1R9B, PTMA, RECQL5, DGKE, DNAL4, POMT1, AMOTL2, ZNF195, PLTP, FANCG, PTGES2, MXRA8, NCOA4, GNPDA1, BRWD1, LDHA, ZHX3, PRR19, HDAC7, CCZ1B, ELAC2, GCDH, METTL17, IL10RB, PRKAB1, RPL24, PCBP4, CDC34, GCN1, FAU, SPG7, PITRM1, RNPS1, LSM5, DNAJC11, NRDE2, GIPC1, XRCC5, RPL23, COG8, ARFIP2, TYRO3, NOP56, FDXR, RNF126, NECTIN4, MVP, ZNF22, DDX23, POP5, C7orf25, MBD1, RORA, WDR77, GSS, PRMT2IP, TRABD2A, STXBP2, ABHD17A, NDUFS8, NCBP2, AGAP3, VMA22, IRF6, HAGH, NEMP1, A1BG, CELSR3, HACL2, DEAF1, TUBGCP6, CHPF, EIF4G1, PPIB, CCDC93, GMPPB, SMARCC2, CNPPD1, MRPL10, CTSF, DNAJC21, MRPS18A, GJB2, NYAP1, TLX1, MRPL16, RUBCN, TNPO3, MSRB1, USP19, NOTCH3, LPCAT3, AIDA, CORO1C, SLC5A2, ITGB1BP1, MRPL55, POLL, DCTN1, DMWD, NLE1, CLN3, SNX11, ARHGAP1, TRPC3, TOP1MT, ZNF384, TMEM237, FERMT1, TNIP1, TRAF6, COPB1, SERPINE2, CRABP2, GPN3, YWHAZ, CDC16, MIDN, ABHD12, ZNF33B, ZNF83, STX1A, PPP2R5C, SIAH2, SEMA3F, EMILIN3, MLLT1, HOOK2, CDCA5, CHTOP, GET1, MOB2, C6orf132, SLC43A3, FXR1, GOLGA6L7, NUDT14, SACK1G, RAF1, KCNG3, CCNB2, CEBPZOS, LUC7L, CSRNP1, TAF11, DDX51, SUN2, CERS5, GDPD5, RPL26, RPL11, RPL28, ANAPC5, BAG5, CKS1B, NKIRAS2, IPPK, PEPD, INO80D, GRPEL2, MCRS1, HNRNPH3, GALE, SLTM, EIF4A2, ZNF598, APPBP2, SLC25A29, ERGIC2, CHTF18, DENND2B, FBXO44, KDM1A, DCUN1D5, NUCLEOLIN, ANKRD39, KAT8, HILPDA, VPS26C, WIPI1, DUS1L, EIF4A1, QARS1, THOC2, FAM131A, CDK11A, UPF3B, PFDN5, SIRT2, ERCC3, NAB2, DALRD3, BAP1, CASP6, LAMTOR4, DUSP1, CNOT1, RPUSD3, TRIM3, SNRPA1, CASP3, GOLGA2, TBC1D10A, FKBP4, DPP9, DNTTIP1, EIF4G2, GCK, FIRRM, LSR, KAT2A, CERS3, TM7SF2, DCPH1, RPLP0, PPP1R15B, PSMC3IP, P3H1, ETV4, ZNF581, DCAF11, TMTC1, BCAT2, AIFM3, CCT5, SOD1, HPS4, NAE1, RHBDF2, ARHGAP29, IFITM1, MAP1LC3A, C1orf35, FANCL, GNPNAT1, ATXN2L, HYOU1, TOR2A, SLC37A3, ZBTB26, SERINC3, RABL2B, BUB3, SPG21, NOC2L, KRT18, GPBP1L1, ZNF587, HERPUD2, GOPC, TIMELESS, RAB3GAP1, NKIRAS1, SUPT16H, PPIL2, CYB5R1, RBM39, TPM2, TMBIM1, RBMX, HHIPL2, YEATS4, CLCC1, ARL8A, LRRFIP2, FDX2, TONSL, ORC4, H2AC25, HYCC1, COLEC11, TRAPPC14, ATG16L1, PDCD2, PTRH2, CUEDC2, INPPL1, TTC14, EZR, PKD1, EDEM1, SAT1, PIAS3, CSRNP2, SSR2, LRRC58, CTDNEP1, DHRS4, UTP6, UBE2J2, PDCL, SETD2, CD63, RBM4B, MED7, EDF1, UBAP2, ORC6, ECH1, TOR1A, SLC39A4, LRPPRC, NELFA, STK40, CRELD1, IDH3B, ELF4, MYO1D, PLD2, OSBPL9, TEAD2, TRNT1, BMP7, ATP13A1, DNASE1L1, CPSF7, XTBD1, HERC4, LYST, SYNCRIP, RPL32, DENND2C, GDI2, SELENOM, MYPOP, ZRANB1, C20orf96, LCORL, HAUS6, FASTKD5, IPO5, DCTN4, SYTL1, TSG101, RPS27A, MCAM, SULF2, SH3BP1, AP1M2, GCSH, LYPLA2, MAP3K12, MCRIP1, RAD23A, TMEM33, HIGD1A, NUP50, SRPK1, RIOX2, DVL2, LTBR, DENND5A, APEH, ARSG, STK38, AFF4, HSP90AA1, ABCC4, CSRP1, LGALS8, DDRGK1, CIB2, ITGA5, CLIP1, SLC25A13, DAD1, NIBAN2, ANKLE2, HNRNPC, ZNF428, POLG, KIAA1191, PRKRA, WDR45B, MRPL20, PDIA6, ZZZ3, MAPK12, AP1G2, FYCO1, BTN2A1, URI1, SLC48A1, DNAJC2, RHOC, PLRG1, SLC25A39, TOMM20, RAPGEFL1, RPL9, ALDH3B2, ZBTB4, PCNX3, MYDGF, RECQL4, ERI3, KRT81, BIRC5, SH3GLB2, PACC1, RAB5C, LIMD1, TINAGL1, TNFAIP2, YIPF3, CDC42SE1, MRPS5, CCDC12, FAM117A, PSMF1, SRI, GTF3C3, RFC1, PEX11B, ARHGAP39, RCE1, GOT2, FTSJ3, RPL35, CYB561A3, WBP11, RAVER1, CCT2, SLC4A2, PGGHG, GNE, TUBB2A, NDUFA9, BOLA3, CCSAP, GET4, DEGS1, CCDC24, GGA3, GTF2F1, CERS2, EIF2D, HECTD1, MAGED2, NFU1, NFRKB, WASHC3, VSIR, USP33, BRPF3, SSR3, GDE1, EPC1, UBA5, AP3D1, ZFPM2, MYL5, KPTN, GMFB, TEDC2, TWNK, TXNL4B, GTF3C2, BNIP3, FOSL1, TMEM127, COX16, RBM23, ZNF641, SHMT2, SLC7A4, VAMP2, ANKRD9, FLCN, CSTB, PES1, BCAM, B9D1, SECISBP2, CHMP3, DGCR6L, LMAN2, EIF2AK1, PIGS, TTC39C, MTOR, DBNDD2, EGR1, HMGB2, JTB, CHRAC1, FAM168B, CBR4, RANGAP1, HPF1, ZNF219, GNB5, RGS14, EZH1, C8orf58, GUF1, FAF1, B4GALT3, CIITA, SFXN3, NAT9, RAB26, BAZ1B, FBXL3, SDF2L1, ZNF562, PIK3R4, TSC2, PLEKHJ1, CLIP3, GPR176, ATP13A2, FBXO17, ZDHHC23, EI24, AMN, SAMD14, DEXI, CCDC25, ATP5F1E, SEC16A, IGF2BP3, TNFRSF25, TPM3, GTF3C1, PDLIM7, MRPS14, BTBD1, CLCN7, SMG1, NHERF2, MRPL21, ESYT1, STAMBP, PRKD2, CRYBG3, UBE2S, REXO4, GANAB, HDLBP, PRICKLE3, SYMPK, PYCR2, WIZ, EEF1G, TP53I3, TRPM7, RNFT1, STXBP1, TERF2, SMG5, NUP188, TMUB2, GJB4, CHTF8, HMBS, INTS11, SLC1A5, MIPEP, ATMIN, PSMG1, RBM12, ALDOA, TRIM28, SUV39H2, STING1, ARMCX5, RELA, SSRP1, SFXN5, COX17, IFT22, CIAO3, PABPC1, ME3, MAP4K2, TUBGCP4, RAPH1, IMPDH2, BSDC1, GOLGB1, SSB, TEX264, IKZF5, ILF2, XPO1, IGSF3, AXIN1, MST1, POFUT2, ECSIT, ATP5MF, P4HA3, NDUFC2-KCTD14, ERCC2, ARFGAP2, ELOVL1, CACUL1, LDAH, FBL, ABHD4, FBXO27, RHEB, TOMM34, LMBR1L, HNRNPR, PLEK2, MAMSTR, KIAA0930, PDK2, ERRFI1, TXNDC11, GATB, ZNF354A, NATD1, SBF1, RTKN, DTNB, DDIAS, PHLDB1, DERL1, ALS2, MARCHF9, AKTIP, GLI4, AK2, CCNA2, HAX1, SUB1, ROCK2, PSMA5, SET, MRNIP, RCAN3, MTFR1L, CDK11B, GDI1, TAF10, MCMBP, MIGA2, CRY1, HOOK3, SLC25A22, ZNF385A, NOL3, TNFRSF1A, CYB5R2, DNAJC7, TK1, DBP, GFM2, RFC4, CCDC107, AARS2, SHKBP1, PLEKHH3, FARSA, MTUS1, CEP170B, SLC25A1, MEN1, SSX2IP, TACC3, SART3, RGS19, MED24, LAMTOR1, SEMA3G, EML5, SRP68, CENATAC, DHX37, FAM133B, MREG, CRTC2, CIT, RNASEH2C
